Gene lists read by software from the paper's tables and supplementary files (Rummagene). Names were converted to human gene symbols, whatever the organism studied; row order is not kept.

Genes (12): ABCG2, CD44, GAPDH, KLF4, MMP2, MYC, NANOG, PLOD2, POU5F1, PROM1, SNAI1, TCF4
Column: 12885_2019_Article_6029.nxml--Gene
Caption: The qRT-PCR results were analyzed, and the relative mRNA levels were calculated using the **2**  The primer sequences were used in qRT-PCRPLOD2CD44CD133MMP2TCF4SNAIL1β-actinMYCNANOGABCG2KLF4OCT4GAPDH

Paper: PMC6712771
